Paper: PMC9870992
Gene lists read by software from the paper's tables and supplementary files (Rummagene). Names were converted to human gene symbols, whatever the organism studied; row order is not kept.

Column: 42003_2023_4484_MOESM4_ESM.xlsx-RTK3_TRIM24_knockout_DEG-Gene_ID
Caption: To further examine the role of TRIM**2**  Supplementary Data 2
Genes (751): LAMA5, PLXNC1, DAB2, TLE1, GNLY, CEP19, GLT1D1, UNC13A, JUN, MAPKAPK2, AVPR2, MYO18B, ITPR1, GPR174, PTCRA, ZEB2, LPAR5, EPB41L4B, PAX2, CCBE1, LRP2, MYO1A, ARG2, ID3, TSHR, IL22, SLC9A2, VEGFA, SLIT2, CBFA2T3, ZNF652, GPR87, PHEX, TECTA, DUSP9, FSD1L, MAGEB6, COL7A1, SELP, SUSD4, FGF13, CLCF1, PLK3, FHDC1, FRMD4A, ETV6, PLCB2, SCNN1A, CILK1, SNCA, C15orf62, DSP, SPECC1, LZTS3, ANO9, GRIA2, DOCK5, FERMT2, ZNF862, AFF1, SARDH, SLCO4C1, SIRPB1, IKZF4, RCSD1, UST, RCAN3, LPAR6, CDKN2C, CCND2, GPR50, LCN6, SOX4, DTX1, ZNF704, TMEM121B, PNCK, TRIB2, RTL3, ITK, CXCR4, PRSS35, PTPN3, TMEM64, PLCH1, GABRB3, IL1R2, LCN10, FRMD4B, NR4A2, KLHL3, SLC1A4, TNFRSF10A, LSP1, CSF2, DNASE1, PHLDA1, ARHGAP18, PCBP3, PARP9, CD24, SUOX, RADX, ARHGAP25, C16orf54, CHRDL1, NCF2, VASP, TNFRSF9, ACSL6, FOSL2, PARM1, DACT3, PPM1E, GCSAML, IL36RN, ANK2, TMEM178B, WT1, CXCL3, CHST2, TRIML2, KCNJ15, NCS1, MEF2C, CASP8, SYNE3, PLEKHG4B, ANXA2R, FAM149A, NHSL2, RGS3, CREB3L1, KCNA6, MCEMP1, CILP2, MAP7, CEBPE, PDE8A, JUP, TMC6, ZNF217, FADS2, NLRP3, LHX6, CTRL, ARL4C, KYNU, ALDOC, TREH, ZNF268, PRKCQ, EPAS1, CDH4, EPS8L2, KCNMB4, BCL2L11, GNG12, ZFHX2, DNAH17, PKDREJ, MCTP1, SLC12A7, GALNT9, PLTP, STAB1, TEAD1, CHRNA6, REEP1, TRIB1, ENTHD1, C21orf58, MYO15A, FOXA1, EOMES, SPSB1, SLCO3A1, MID1, PDGFC, ANXA5, JARID2, LRP1B, TBL1Y, TAC3, CD1C, CCR7, DDHD1, PLAU, SLC22A1, CDK14, CLDN1, LAT2, DUSP4, IL36B, GAS2, KLKB1, SPTLC3, RESF1, NIPA1, PLS3, NLRP13, ARMCX6, CYP4F11, SATB1, CCDC62, NETO1, SIT1, TRPM6, NUS1, KAZN, CCKBR, ESR2, XCL2, GRIN3B, PDE4C, AHNAK, GATA2, GFI1, GFRA1, NFATC4, COL5A3, ATP1B1, ID1, STX1B, GALNT3, RBPMS2, KIF1A, PRR5, TMEM272, RASGEF1C, BRICD5, PCOLCE2, ITGAE, GALNT14, STON2, TNFSF10, HMGA2, SPTBN5, ANGPTL2, DCDC2C, SOCS1, C11orf96, LRATD2, CYP4F2, HDAC9, CLIP2, MYO16, CD1A, KLF9, INHBA, GABRB2, SLC32A1, PTPRF, RAPH1, CAMKK1, LRIG3, CDH2, PTGIR, MYL4, DSE, SGK1, GAB2, CST7, TMCC3, KCNK7, CRISPLD1, PTGS2, SIGLEC12, RNASEL, HDAC4, MBD4, SNX29, ADSS1, TAGAP, GPR132, REG4, ARHGAP29, ADORA2A, PCDHB2, DENND5B, F5, GALNT8, CAMKV, LIF, NECTIN3, VWA5B2, TSC22D3, IGF2, ENOX1, CAPN6, OLFM2, CDCP1, SPIB, IL36G, RPL6, FLNB, MGAT3, SH3BP5, LIPG, PCDH18, SLAMF7, LDLRAP1, BAMBI, IL36R, MAP3K8, DYSF, CCL20, CA9, TMEM273, IL23A, HOXB3, PDGFB, GADD45A, CDKN1B, TXNRD1, ADGRE1, MICAL2, ANKRD22, MAGEB17, IL13, ATP10A, LRIG1, TMEM243, EGLN3, GZMA, TMEM132D, ARNT2, FGFRL1, PCDH12, AGPAT3, CCL4L2, CLEC2B, DOCK9, CD9, APOLD1, RASSF4, FSCN1, ZNF10, SGPP2, ADCY1, FRMD1, SAP25, ITGA6, RASAL1, KCNAB1, HK2, PURB, KIF20A, MAP3K4, MYEOV, RHOV, PLAAT5, CXCL10, AMOTL1, KDM1A, APOL1, SLAMF1, MATN1, PAG1, FAT2, MMP14, LRRC37A3, PIF1, AMIGO2, SLC12A8, GREB1, INA, MAFA, GLI3, LEF1, MAP7D2, CLEC4A, SLFN11, SYN2, FTH1, CCDC78, RASSF2, SYTL3, APOBR, CD200, MAT1A, PPP1R3F, RAB3B, SDK1, RDH10, DOK3, GLIPR1, SHISA7, HCAR3, KIAA1671, ETV5, SSTR3, ARHGEF39, STRIP2, NOL4L, ADAMTS17, S1PR2, RUBCNL, AFF2, SPATA19, SPAG1, MAGEL2, GDPD3, TYMP, L1CAM, SRGN, NLRP4, STYK1, RORB, ATF3, IL31, GLRB, SLC16A13, KRT1, COL17A1, CFAP46, PLPP3, IL4I1, LY9, SLC6A8, ZBTB10, IRAK2, GABRD, PDZD9, ANGPT1, UQCRC2, WWC2, KIAA0930, TUBB2A, NTSR1, CCL22, RHEX, MYOM1, SPN, MGLL, SPIRE1, COL4A1, TTC38, COL9A3, TEAD4, WWC3, SUGCT, FOXO1, ODAD2, IL1R1, CTHRC1, MMP13, ST8SIA4, PTPN14, SLC19A2, RHOU, TMEM255A, TCHH, DACT2, SORD, KLF2, CORO2A, RUNX3, STAMBPL1, CYP4F12, IQCN, RHOB, ASAP2, SSH3, RAC3, ARID5B, CASP1, PTGS1, SLC8A2, DBH, GPR146, RDH8, RYR2, AP3B1, CCND3, MORN3, BCL11A, STARD13, ALDH2, SHC2, ADGRL3, HDC, RARG, ZNF768, F2RL1, PLXNB2, ADAMTS19, ART5, ABCC5, ZFPM1, KRT9, IKZF1, TXNIP, PGBD5, GCNA, AGPAT4, GSS, PLEK, VANGL1, MANSC1, EFNA3, PDE4D, ADCYAP1, OTOF, HOXD8, SLC38A3, TLR9, PRF1, IL31RA, DPF3, PPARG, HES6, MGAT4A, SIX3, PHLDB2, SPINK2, NPDC1, PRDM8, HSPG2, ZNF521, KCNQ3, PDZD4, SLIT1, NUDT11, FGD5, VWCE, TUBAL3, ASTL, NRARP, LPAR4, CMTM2, NPIPB11, GPR84, RBM43, NLRC5, BMP10, PPFIBP1, ZP4, MTX3, SERPINI1, PTPRJ, KRT17, SMIM24, NOTUM, GRB10, MDGA1, IL6R, SUSD2, GPC1, C2CD4C, DIPK1B, AIM2, CD48, ZNF891, XPNPEP2, PCDH9, SAMD10, SLC23A1, ATP6V0A4, PI16, FSD1, ZC3H13, ALDH1A2, SH3TC1, CTRC, EHD4, PERP, USP20, TOX2, ATP2A1, NPPC, MDK, AKAP7, SLC28A3, RNF223, KCNJ18, PLCL2, BIN1, FBXO43, AFF3, BATF, LAYN, ATP1B4, TSPAN15, FLRT2, TNFRSF10D, SPRY2, CCL3L1, CSRP2, CNOT12, CPA4, LRRC45, HECTD2, IL26, SLC6A19, GJB2, TSPOAP1, UBE2E2, LASP1, PIM1, FDPS, EFNA2, MCAM, MUC5AC, RGS16, CPEB2, ZMAT1, CHAC1, TRPV3, TCEAL2, PAGE4, UGT3A2, BCOR, DNHD1, NEDD4L, FAM107B, KLHL5, ATP11A, RAD9B, AMOTL2, TMTC1, C1orf54, QPRT, ISM1, ADM, TMEM266, THBS1, KLF3, ATP2B2, RASEF, CEMIP, CIMAP1B, TENT5A, MYB, TENM4, ZNF267, EPS8, TMC8, TTLL10, INPP5A, BRSK1, CD300A, SLC14A2, NINJ1, SNTB1, SLC2A4, DAB2IP, AGRN, CD19, ZMYM1, ZIC2, ARPP21, RAG1, LPIN3, FGR, RORC, ANTXR2, HTR2B, FGD4, ZNF140, XCL1, RUSC1, CHRNA3, TTLL7, UBXN10, CYRIA, ZBTB32, PLG, NAV1, GNRH2, OSGIN1, ST3GAL1, RFX8, HOXC13, REPIN1, CACNA1I, CDYL2, RHOG, CSTA, LSAMP, TMIGD2, PTCH1, STC1, MELTF, EVI5, SLC2A3, MAST4, MTURN, PREX2, CRIM1, CAMSAP3, HMCN2, CAMSAP2, PPP3CA, PDE10A, BCL2A1, PER3, ATP9A, PRL, ADRA2B, MYO7A, CPT1C, FASLG, TENT5C, EPHX2, GOLM1, TTC24, CXCL9, ACSS2, PARD3, TNFRSF1A, C3AR1, MMP8, HLA-DRB5, DCAF4L1, ZBTB46, DNTT, SLFN5, TTLL9, GAD1, AGXT, RETN, PAPOLA, KIAA0825, LONRF2, KIAA1549L, SLA, UBE2J1, TNS4, XAB2, DGKA, MXI1, RAB7B, TK2, CXXC4, QRICH2, NIBAN1, CGA, PLXNA4, PSRC1, CREB5, ANXA1, AMN, MTMR11, PAK6, NID1, TMEM71, PLEKHB1, EBI3, TBX1, CELA2A

Column: 42003_2023_4484_MOESM4_ESM.xlsx-TFII-I_shRNA_DEG-Gene_ID
Caption: To further examine the role of TRIM**2**  Supplementary Data 2
Genes (2346): BHMT, PAFAH1B2, MAP1A, MYEOV, DNAAF11, LRRC17, GPR137C, BCL7A, EVA1B, LOC102724428, TMEM151A, CBFA2T3, GIMAP8, NLRP6, TECPR2, GPR174, CHSY3, IGFBP4, ACVR2A, LIPG, SPATC1, FAM78A, CRK, ZBTB47, TRAT1, TRAM2, PNMA8A, TRAF4, CHN2, NRBP2, HSBP1L1, ATP6V0B, ATRNL1, TNIP2, KCNA3, NUTM2D, HDDC3, MYO15A, PARM1, PRSS27, CCN1, NDUFB1, F3, EPHB4, CSF1, EBF4, DAPK1, PLD2, POLM, TUBB3, TJP3, RPA4, PAQR9, RPP25, CD44, IMPA1, HSPG2, CYFIP1, IQSEC2, KIF2A, LCP2, DBNDD1, GZMM, LGMN, PHYHIP, POP5, ADGRB1, LRRC34, SPTBN5, SPARC, ADORA2B, ARL2, FOS, RIMBP2, ASPRV1, TSPAN7, AUTS2, DBN1, SNX30, WT1, C10orf67, MOB3C, CRYBG3, RASL11A, KATNB1, PRR15, ALAD, FAS, IGSF3, LAMB1, LOC728392, ZNF714, SERTAD1, ACSL6, EHD2, GPC1, GABRB2, HAPLN3, TARP, SEZ6L2, KIAA1671, TUSC3, IL15RA, TNS4, KRT1, CNN1, CRYZ, POC5, PYGL, ARHGAP25, CD200, LRRC20, HLA-C, SLC16A3, MLX, PYROXD2, FLVCR2, FBLN1, SGMS1, LYSMD2, DGKA, LRP2, PTCD2, MCEMP1, POLK, CNR2, GOLGA7B, FOSL1, EVI2A, C14orf39, CYTH3, GSDME, GGN, BTN3A3, GRIP1, COMMD3, ALDH3A2, ADGRG6, MAST4, PARP12, NUMB, TRIML2, SLC37A2, ALDH9A1, FAM81A, BMP2K, OLR1, CENPP, FRMD1, NUTM2B, RUMY1, LRP4, CLEC2D, TRNAU1AP, SAT1, KCNA6, CSNK1G1, GPR87, SLC5A2, FAM110C, SAMD1, JOSD1, KCNJ15, SOX30, IGSF22, GRM4, MACF1, ANKRD39, CAVIN1, KIAA1217, DNAH12, PDZD7, POLE2, DNAH17, ATG16L1, PAK1, INSR, ARL2BP, PCOLCE2, FAM110B, AHNAK, RNASE1, STAP1, ASCL2, TTLL13, SEMA3B, TSPAN9, DLX3, NXNL2, STC1, UCK2, PCYOX1, ARMCX4, RARA, GJA3, EXOC3L1, TVP23C, NUDT8, NRP1, ZNF165, BOLL, EOMES, PIM1, STX1A, STAB1, KCNJ18, IZUMO4, KIAA1549L, TMX3, CXCL2, RTN4, FBXO32, ADAM11, ECM1, ZBTB32, MFSD2B, CRACR2A, SLC16A6, C2CD4A, DOCK4, LRP1, LRPAP1, COL5A2, MMP14, GPD1, TNFAIP3, LAT2, SLC4A5, DENND5A, UBE2D4, CXADR, OXTR, TMEM255A, GK, MICALL1, HDHD5, PPM1J, PXN, DROSHA, LINS1, ADA2, ZNF653, GATA2, ATF1, ZYG11B, WHRN, MAFA, ADAM9, SFXN1, LZTS3, HAX1, TMPRSS5, QSOX1, SIGLEC10, AMPD2, LSM4, RIMS3, STRIP2, GUCY1B1, SMOX, ZBTB8A, TNFRSF10B, ALG9, CCDC88C, PAQR8, KIF14, ZNF250, RGS14, APOL2, BCL6B, GTF2IRD1, ITGA2, ATG4C, SCX, TMCO6, ITPKA, RAB33A, USP14, GFOD1, ZNF844, NDRG4, MYO1D, TRIP6, CHST14, GRK4, PTPRJ, NHSL2, WNT10A, ADCY4, GRIN3B, STAT5A, RCBTB2, ZCCHC24, PALLD, REM2, GADD45A, RFLNB, MLH3, MEGF9, EVI2B, COPZ2, PGBD5, SAMD10, TEX264, ANKRD46, GRAMD1C, LRRFIP2, TIMP1, INSL3, SPSB1, NR4A3, COL15A1, RNF152, CCND3, PRKAR1B, ASAP2, MYB, FLNC, PLCG1, NIP7, TAGLN3, CEP20, MAGEL2, GBP1, GNRHR, PBX4, PERM1, THAP2, BEST1, VCAM1, CAST, EVPL, IKZF1, TENT5C, DNASE1L3, DKC1, FAM222A, ATP1B1, CAPS2, SSUH2, N4BP2L1, SOX4, TBL1XR1, FGFRL1, IL4R, CDH2, MTMR11, WDR47, PATJ, SNX9, KL, TMEM59L, CXXC4, HBP1, MCF2, SLC44A5, ZNF573, ADCY1, PPARGC1B, DSCC1, CGA, ARPC4, RHOH, SATB2, CSRNP3, MDGA1, SVIL, ZFP36L2, RPL7L1, PRMT3, ATP2B1, KSR2, PLA2G4D, ZNF276, PNPO, FXYD6, FOXA1, HOXC11, NUMBL, TTC39C, SNAPC5, GPSM1, PRAM1, FAM174B, NLRP3, PLAUR, AOC3, H3C10, DSCAML1, CXCL9, SLC16A8, UBASH3A, CCNC, HOXA7, TBC1D4, ZBTB25, DQX1, FGF5, TEDC2, MAGI3, PIWIL4, CADM2, SNCA, PANK1, HABP4, RNASE4, PREX2, TNFRSF25, NPAS1, RBFA, KCNMB3, MERTK, ZC2HC1C, GPR132, CYB5D2, NSG1, KSR1, SLC30A9, PLEKHA6, ETV6, BAG2, FURIN, ARSG, UBE2L6, NPPC, AGBL3, SLC6A8, NCOA7, FUT7, GMPR2, MZB1, COPS7B, ADSS1, STX1B, CHMP3, SPN, MRI1, IQCK, PITPNM2, INHBA, TENT5A, MAML3, VIM, SLC26A7, LHFPL1, SCN3A, AK2, BCORL1, DET1, GPX3, DST, F12, CLEC18B, NLRC5, TRNP1, MMP8, INTS4, HELZ2, SGK1, SERPINB2, TRIB1, KPTN, LRIT3, PRR5, ADRB2, PRAP1, EPS8L2, SERINC2, CYP26B1, TMEM145, RGS2, AKR7L, PLK1, TMEM52, ZKSCAN1, MLC1, HCK, CADM4, WWC3, NDFIP2, LOXL3, ARHGAP26, ARHGEF9, PYGB, DEPP1, CPXM1, FADS2, PSTPIP2, RELN, GAL3ST4, SLAMF7, ZBTB7B, CRYM, LAYN, SLC45A3, EGR1, GCK, CD72, CPNE1, CD70, ZNF469, PGLYRP3, PLA2G4C, TIPE2, TGFBI, LRG1, FAM171A2, RPTOR, ERICH6, HAUS1, ELK4, EFCAB12, ABCG4, ALG14, CDK16, TXN2, SYT12, DOT1L, HEATR3, EEF1E1, FAM43A, GIPC1, DYNLT4, MAZ, ABHD14A, LRRN1, NTN1, OTUD7B, GPA33, HRH1, CMTM2, SCNN1B, DMXL2, EGR2, SORL1, TMEM88, STX17, PTPRU, PDE8B, GOLM1, TMEM132D, HSBP1, KLF6, HBQ1, TMPRSS13, NCF4, BATF3, TRMT1L, FBXO16, APEH, ITGA2B, GPR35, RNF125, FERMT2, FBXO2, TMEM217, PHTF1, ST3GAL6, PPARG, CIMIP2A, AGPS, CTSV, CCL4L2, CD93, RELL1, BET1, TLE1, H1-2, LAPTM4B, PGCKA1, HCAR2, ADH6, PACSIN1, ACTG2, RAB12, PRSS35, HES1, MED22, VCAN, FBXO4, ZNF568, MAFF, LMTK1, CTIF, TMPRSS3, RNF19A, FAIM2, TREML2, MT2A, SLC32A1, TM4SF1, MAP4K3, AGAP2, PARD6G, KRT17, TST, GIMAP6, NDRG1, SMPD3, SLC17A5, CCDC163, KIF1B, GBP5, HID1, RGCC, ZFTRAF1, KNOP1, CDKL5, CCDC9B, USP12, SLC22A23, DIPK1B, NR2F1, ADAM8, KLF8, UPP1, GNA14, DUSP1, TNFAIP1, ITGB2, SLC22A4, CELF6, EDARADD, KHNYN, LTBP4, PRSS2, BICDL1, RARG, ARVCF, HOXC13, TUBB2B, RTN4RL2, TNFRSF21, GZMB, LCA5L, HSPA4L, IER5L, SARS2, ITGB1, SH3KBP1, FGF9, TMEM178B, EPHA5, ANXA2R, CD38, NETO1, IRF1, CPA4, STARD6, POLR3G, IL31, AMIGO2, KIF6, CR2, IRAK2, ARHGEF39, ABHD2, PAOX, STK10, SH3BGRL3, CPNE8, ABCC4, ZSWIM6, CASTOR2, PDGFA, NHLH1, FJX1, TK2, TMEM54, PKIA, CARNMT1, RD3L, DUOX1, PLAC8, JMJD1C, PIP5KL1, RIOX2, LONRF1, HHLA2, GAS7, NPAS4, CADM1, ZNF480, CCL20, TNFSF15, TTLL12, ZNF629, LACC1, HOMER2, JAKMIP3, CHRNA10, EED, PUDP, IFIT5, SSC5D, DFFB, MMP24, PHETA1, SLC30A6, HLA-B, RAB2B, OGN, ENPP1, DYNC1I1, MTHFS, APC2, ACVR1, ACSF3, C1orf116, CGREF1, SRBD1, RHBDL3, DUOX2, EEF2K, PCSK5, TRMT11, FHL2, SYNE2, EZR, CHRM4, DUSP6, CSTA, ADAP2, GEM, TLR7, NR4A2, ZNF517, VEGFA, CFL2, MFGE8, GARRE1, CPA3, PRSS57, PLTP, PLS3, SH2D1A, F13A1, DIS3L, SYNJ2BP, IGSF9B, CRACD, DLX4, ZBTB16, NLRP11, CDC34, MYRF, ZBED8, RASSF1, IL10RA, CCKBR, CBR3, TCEAL2, ZFHX2, CITED4, KCNE5, CHSY1, H2AC25, MDM2, RTP4, CLSTN3, TMEM130, DGKD, PTCH1, ZBTB41, FTCD, CD48, ITGAV, HLA-A, SIRPD, S1PR3, PIK3C2B, BHLHE41, NDST3, SLC49A4, TEAD3, IL11, GDPD5, CCDC92, PGAM1, CDH24, IL2RB, ADAMTSL4, ASIC4, ITPRID2, ASPDH, PSRC1, MAMLD1, RAB37, RAD21L1, FSCN2, ADAM33, PPP3CA, MYCL, TAL1, BTF3, ANTXR2, STON1, DCHS1, TSPAN5, MFNG, TRPM2, DNAJB5, NRROS, CDS1, IKZF3, HRH2, LRRC19, NBEAL2, CCDC200, SLC45A1, IL20RB, SPAG9, BMP1, ALDH1B1, HMGA2, ZNF33B, SEMA4G, OTUD1, FOXN2, SELL, FAM117A, DNALI1, AQP11, VMA21, RNF44, MARVELD3, ABCB6, ACSS2, IL23A, IKZF4, PYHIN1, EHBP1L1, CATSPERE, STATH, MCF2L, PAM, SLC39A9, CMC4, BMF, EHD4, ITPR2, AKR1C3, VWA3A, SNX20, CEMIP2, DEF8, GLIPR1, TFEB, HHIP, BOK, DCTPP1, POLR3H, GBP3, CFAP53, IFRD1, BCL2A1, BTN3A1, LHFPL6, FGD5, SMTNL1, CDC42EP4, STS, ICOSLG, ZNF418, USP43, FGF17, PALM, GNRH2, NEXN, ABI3, TRIM9, NLGN3, PDGFRB, SNCB, GNGT2, LRRC37A3, PRKCQ, ZNF575, FSTL1, LTK, NKX3-2, CCDC69, GAMT, CD109, ELF4, UBXN10, SORBS1, C9orf72, ATP9A, GPR161, FBLIM1, LRRC8C, ATXN1, CCDC146, PLAU, LMO3, OAS2, PRR29, FUT8, PEX3, SH2D3C, GRIN2D, DNMBP, THEM5, TIMCC, G2E3, IRF8, ARL6IP5, IRF4, KMO, FRAS1, ZSWIM5, AGTRAP, NUDT12, CCDC106, EFCAB5, COL7A1, NEURL1B, SLAMF1, MNMIP1, NAMPT, IKBKE, CST3, SCP2, DIP2B, RFX7, RUMY2, GALNT4, CYP4F12, NHERF1, TNFRSF12A, SHC2, S1PR5, DRAXIN, CABCOCO1, RDH10, DENND4A, JAKMIP2, LDAF1, ARHGEF6, DLC1, KIAA0753, LOC101059915, SFN, JAG1, NIBAN3, ABITRAM, DHCR24, ALDH8A1, PROCR, SLC2A3, SIRPG, ENC1, F2R, ATP1B4, UNG, NFE2L3, MYG1, ACSL1, SEL1L3, EIF2AK3, FZD9, LOXHD1, MXD4, AGBL1, GIMAP1, E2F5, VCL, NOLC1, KCNQ3, ANKRD9, SLC33A2, TBXAS1, TAF7L, BTG1, STYK1, MRPL48, TRERF1, RANBP9, KIFBP, DAAM1, EPB41L1, GNG12, ALDH5A1, KLF3, TEAD1, CRIP2, CD69, DIP2A, SHTN1, OTX1, STK40, DRP2, VIPR2, CKB, SH2D5, CLEC17A, CEBPD, AREG, CRB1, SYP, ZNF827, VWA5A, KANK2, IL21R, ESPN, SYT3, DTX4, GSE1, GPD1L, LIPT1, S100A10, KRT8, DBP, TPST2, ICOS, PIK3R1, TBX21, MCIDAS, RORB, IRGM, SCARA3, GAS2, MAP3K7CL, SHANK1, FNBP1L, FAM184A, TCEAL1, TGIF1, UBE2H, IPCEF1, TSHR, UCN2, CAPN3, ATG10, GTF2I, GRID1, MYL6, SIT1, MMP10, PTEN, IFITM10, TRAF3IP3, ZNF385D, TUBB2A, GSC, ROR2, ZBTB1, CKAP2L, MMP13, IRS2, RBFOX3, ZNF460, B3GALT1, NUS1, FOXD1, LRRIQ1, C16orf54, C2CD4C, MYCN, MIX23, YES1, SOSTDC1, TLR9, CD1D, AVL9, OSBP2, IL7R, KLF14, PTCRA, PLIN1, UBQLNL, PDZD11, ARNT2, DUSP16, CNOT12, PLEC, ICAM1, GPR146, PLEKHG4B, RNF122, FAM107B, KRT79, DNAH6, PKD1L1, MORF4L2, KCNK12, CASTOR1, SCARF2, IGF2R, IGF2BP2, KLF9, NKAIN1, SCN5A, TXNDC9, RCC2, PHLDB1, CEP126, DNAH11, CTNNB1, SAMD14, PLCD3, CTRL, GSTA4, SYNM, GIMAP7, ANK2, COL16A1, ARHGAP44, TRIM46, TRPV1, TNFRSF19, GNPNAT1, IGF1R, ARID5B, CHD7, CPLANE2, COX18, FHIP1A, CRYL1, TENM1, FOSL2, SARDH, PILRA, ARRDC3, KLHL2, ERRFI1, NBN, RTL3, CACNA2D2, GRAP2, CENPQ, DCP2, SPRED3, RAB39B, ADAMTS3, INKA2, ZNF850, ERBIN, ZFP36L1, REEP1, PIM2, TTC27, PTPN3, LIG4, GLYCTK, SIK1, ATP2B2, GZMH, TAF7, GCSAML, IRAK1BP1, ANGPTL6, CEP44, ANKRD33B, MYADM, CLIP2, NPC1, CD81, SYCE3, DISP3, SPRY2, FRA10AC1, AGPAT4, THSD7A, CLDND1, SP9, FLT1, IL22, LRP5, AMOTL2, H3-3B, LARGE1, SIX5, MT1X, ID1, MSL2, GSX1, IL1RAP, C11orf91, ATP2A1, SUSD5, SPINK2, NEIL2, CAMKK1, MLNR, ALDOC, DENND2C, SPATA31G1, RAB3GAP1, MRPL37, TMEM238, LZTFL1, SYNPO2, CEP112, AGFG2, SUPT4H1, GSTO1, NTS, SV2C, H1-3, HEXB, THNSL1, GAS6, TIAM1, ABTB2, DSP, LIF, CCDC61, SSBP4, C11orf42, HNRNPC, ABCA13, APOL6, ASPH, SBK1, ZFAND6, CXCL16, RBPMS2, TUFT1, SULT2B1, DCN, MYH9, CD79A, TMC8, GPR68, KCNK1, EMP1, RABGEF1, RAP2C, H3-5, PCBP3, EXTL2, PARP11, TMPRSS6, APMAP, MPV17L2, ABCC2, ENTR1, TGIF2-RAB5IF, RNF166, MSMO1, TESPA1, CEMIP, INPP4B, PMEPA1, IL13, IFITM5, MCAM, TSLP, EML6, SLC35E4, VDR, DUSP18, SLC38A3, SH2D2A, NEUROG2, LRRIQ4, NIBAN2, NT5E, DNAAF5, AKR1A1, SPOCK2, UBLCP1, IGLL1, PNCK, SLC22A2, TTC9, TMEM63A, EPHX3, CCDC154, NOS1AP, FOSB, MAN2B2, AKAP5, KNDC1, CLOCK, ZNF488, BTLA, ZNF711, ATP8B4, TMOD1, OXNAD1, B3GNT5, C5AR1, SENP3, FAM171B, AARD, CAMSAP1, AMPD3, APBB1, UBE2J1, RFTN2, SH3BP5, C21orf91, HIP1, CAMK2N1, RPL3L, LRRC8D, FBXL4, ANXA2, FSAF1, GRIN3A, CDH4, KCNIP2, RGS6, KCNJ10, PERP, LHFPL2, RASGRP2, SPMAP2, PPARD, TXNIP, MICALL2, RNF207, STON2, OARD1, SLC5A10, ADCY5, EVA1A, RFC5, PHLDA1, OTULINL, TRIM45, QRICH2, DLK2, ASGR1, NFAT5, LYRM7, HYCC1, FNDC4, P2RX5, MOB3A, PAK6, AK3, TNFRSF13C, HSPD1, ABCA10, PIF1, CREB3L1, BTG3, SLC24A5, BAIAP3, WNT10B, PLEKHN1, ECE1, THAP6, RAB38, PPM1N, RORC, SYNE3, TMEM151B, TPO, NKX2-2, ANXA3, GIMAP2, FAM229A, SPRY1, PODXL2, TMEM38A, WDR97, TOB1, CLDN12, GBP2, EID1, TYSND1, NECTIN2, LARP6, POLE3, MELTF, SOCS3, SELP, PLD6, NKG7, PTP4A2, ADAMTS7, LMNA, IKZF2, NEFH, TMEM121B, GPR171, RMND5B, MCF2L2, STAMBPL1, SLC17A9, GPR3, TARBP1, CDKN1A, ZNF443, CTSG, CCDC71L, PARP9, YPEL4, ARL4C, FAM216A, BEX4, FSD2, NHSL3, FZD8, UST, LPAR4, TTBK1, NTSR1, NUGGC, TMEM74B, GEMIN7, NIPA1, SCCPDH, BTBD8, HSD3B2, ANXA1, CR1, CRYBG2, RHOV, PGLYRP4, TTLL10, SAMD4A, MYO1A, GSN, OGDHL, CATSPERG, ANKRD22, RHOC, ABHD16B, SARM1, EEF1A2, TLCD5, PCDH12, TMEM92, TRIM74, RFX8, NFATC3, CD1E, DTX3L, TRIM2, THAP8, ZNF563, SCAMP5, FZD7, MEF2A, CASZ1, EXT1, ARMH1, SLC35B4, HIF1A, MAP4K4, PDK3, NPAS2, POU6F1, GALR2, KLF5, SLC7A8, ZNF273, ANXA5, SLAMF8, XIRP1, KBTBD12, OGFOD2, RAB13, UFM1, HPCAL4, FLT3LG, MYLIP, AK7, DKK3, NRIP2, SNAP23, CELSR2, PRADC1, KIAA1549, LSS, CAMSAP2, SEC14L2, SPAG4, SYN1, CCL1, OMG, CTNNA1, TNFRSF11A, B3GAT1, SPNS2, WASL, EEIG2, PLIN2, SHOX2, XYLT1, CYP4F2, GPRC5C, VASP, OTOF, PTPN6, FCHO1, CFAP251, LCN10, CAMK2N2, NOX1, ABAT, SLC46A3, PLCB1, PTGES3L, LYRM4, C22orf23, CRY1, NSMF, SERPINB9, PPP1R15A, C1orf53, CSRP2, SPATS2L, C3AR1, GJC2, NCR3LG1, ABCC12, FCHO2, KCND1, HEY2, CCL13, RTN1, CHRNA3, ELOVL7, TTLL7, SRC, ZNF367, KRTCAP3, AURKA, PITX1, COXFA4L3, KIAA0513, CNNM1, RHBDF1, CEL, DUSP7, STING1, EPHA1, CTNNAL1, CDC50A, FANCF, B4GALNT4, C1S, TRAF3IP2, VLDLR, SMTN, HPF1, TMIE, KIF18A, RHOU, CEBPB, KIF21A, NUDT22, SLC40A1, NRIP1, NIPSNAP3A, NR1D1, C5orf22, HAS3, CNNM4, PTMS, C1QL1, SHF, SYT1, MTMR8, ACADVL, TRIM7, SCN4A, SLC4A8, H1-4, SYNJ2, NETO2, ADAD2, ETV3, GTF2IRD2, STK38L, GDF11, MBNL1, ANTKMT, ZNF652, SHB, TGFB2, LIAS, SHC4, C20orf204, ANKRD13D, DENND6A, MOBP, PRF1, LEF1, CDC123, NAA16, BORA, TG, CHRAC1, TBCEL, SPDYE6, EMP3, ZAP70, IFFO2, SPATA2L, SIX6, TXNDC5, CILP2, KIF20A, TMEM69, SPACA6, RASEF, ST8SIA6, HDAC9, ELOVL4, ADCK1, EML1, KLHL42, WNK2, KCNMB4, BEGAIN, PLCXD2, PFAS, RIPK4, CCDC102B, CIART, RAB3B, WSB2, JUN, PLEKHH1, DCLK1, GCNA, SLC16A7, ZNF512B, FMOD, RXRA, AKTIP, IRF2, PLXNB3, TBL1X, LNPEP, CD1B, SEMA4B, NYNRIN, IL16, TCAF2, RSAD2, FAM117B, SGPP2, LRRN2, AP3B2, TAFA2, GPR65, GRID2IP, VPS37B, RNF145, MITD1, SLC31A2, DDIT4, S1PR4, RNF208, NPAT, PPP1R13L, PITPNC1, PRODH2, ABCA5, MMP15, NUDT13, CABP1, SOS2, KLHL29, RIGI, TMEM223, SCG2, PLCE1, DACT2, NRARP, NR4A1, CASS4, MGLL, CFAP43, GABRB3, ZNF79, ZNF470, GP5, PCDH19, OPN3, IFIT3, USP6, SAMD13, LRRC36, STARD10, TPBG, SLC9A6, B4GALT6, PELI1, EVL, AAMDC, FAIM, FBN1, THEM6, ANKRD36, LYST, PLB1, BLK, NIPAL1, FRMD5, ZBED6, SACK1E, PRNP, PFN2, KIF5A, MUC2, CCND1, MAP3K10, PCDH18, ITIH4, RRM2, TNFSF9, ANKRD36B, FAT4, PRKG2, APPL2, SIM2, KNSTRN, ZNRD2, PHB2, PAQR6, EPHB6, EYS, ARV1, TIMP2, NID1, GAB2, PPM1L, RCSD1, IFI16, ASPNAT, SAMD9L, CSF2, S100A2, CNIH2, PHLPP1, MGAT5B, CD52, LIFR, MAP4K5, LPIN2, PCYT2, FGR, GALNS, INA, RSL1D1, TOX, ZNF703, MB, MYLK, RLF, RXFP4, MGAT4A, CD101, PRG2, PLCH1, TPM4, APOBEC3B, CNKSR3, CBFB, EFEMP1, N4BP3, TMEM64, APOL3, ULK1, ZDHHC14, MICAL2, SSH3, RIN1, SLC22A1, OTOS, ATF3, CXXC5, IFNG, FBXW11, PPIE, MAP7D2, SH3TC1, STAP2, ZNF846, ZNF730, SLC9B2, TMEM229B, HAPSTR1, ABHD6, AGO3, TP53INP2, GFRA1, ZBTB7C, CDH1, HOXD8, HNRNPUL2, RASSF2, TDRD9, SLC25A40, RIPOR2, FAM131A, ANKRD36C, SEMA7A, MANSC1, RAD51AP1, DHRS13, MSTN, TRPM4, TNFSF14, MAPKAPK3, TTYH3, DHDH, H2AX, ELK3, MSX1, SLAMF6, TNFRSF4, CRTC3, RGS16, SLC25A22, CCL3L1, NPIPB6, WNT7B, KLLN, CDPF1, SLC9A5, SLCO4C1, SLC26A4, GIPC3, C11orf96, TMIGD2, CFAP61, SPHK1, SECISBP2L, NELL2, RNF103, ATP11A, FHIT, FXYD5, CD55, ANGPTL4, ARPC1A, TBC1D24, MAP2, PLEKHH2, TNIK, SDC2, NIF3L1, U2AF1, TMEM150C, KIF25, MAL, RUMY3, MCHR1, HMGA1, HYAL1, BAG3, TLCD1, ATIC, ADGRA2, PRTFDC1, FAM217B, GZMA, CPB2, TTC24, C2orf92, RASGEF1C, ITGA6, ASIC3, BAIAP2, NTNG2, LGSN, OLFM2, HR, PIK3R2, CORO2A, VILL, ANGPTL2, THOC3, TCIRG1, EPB41L5, PORCN, TSHZ3, HGSNAT, ARMCX3, FAM53C, SAMD12, ADIRF, FAM131B, TMTC3, CD226, AP1S2, ANKRD7, ST3GAL4, SLC60A2, LCN6, UGT3A2, TAC3, KCNG3, RGS18, MFAP3, GPER1, CARMIL3, JUP, RAB26, ABHD14B, ACTN3, SIK3, FREY1, RGS9, MBLAC2, RND3, NRIP3, USP53, NDUFAF4, OVOL3, SERPINE2, NRAS, H4C3, MTO1, IGIP, APLP2, PGPEP1, MAGEA10, RILPL1, MC1R, APOBEC3F, HCAR3, OBSL1, DBH, ISOC1, H2BC21, MGAT3, DDX25, NIPSNAP3B, MAPK8IP1, LRP10, JAG2, LOC100533997, KRT9, YAF2, DNAI3, LFNG, SLA, HSPA2, ZSWIM4, SSR1, ANP32A, RAB11FIP4, WDR41, CD84, KLHL21, SMC1B, UBL4A, NFATC4, EPM2A, KPNA4, VWDE, SBSN, DCAF16, STXBP5L, BCL3, NUDT6, DCBLD2, CXCL3, CUBN, GALNT9, TYW3, TNFSF10, LAMP3, SLC12A6, PPP1R14C, ANKDD1B, ISG20, PSAT1, CDHR4, SOX13, STK32C, ARHGAP42, PROX1, NGF, ANGEL2, RTN2, ZC3HAV1L, SELENOM, SHISA2, LTBP3, MMRN2, ATP12A, AK4, TSPOAP1, ST6GALNAC6, TRPC1, PXMP4, INAFM1, HDX, PPP2R3A, NPTXR, P3H4, TIRAP, MYOM2, CACNA1H, PRKCH, MTMR4, HOXA1, CDC42EP2, BEX2, WNK1, TMEM117, MAP7, THOC1, PLXNB2, PIP4K2A, NABP1, MARK4, TMX1, FKBP1B, SYCP2, AMER1, ADCY6, LBX2, LTBP1, NTRK1, DMWD, DUSP4, MN1, SLC12A5, BEST2, YOD1, UBXN8, NR1D2, FA2H, ZDHHC11B, ZNF616, SDC4, CD244, PTPN7, BRCA2, GNG10, LPAR5, BMP4, LMTK3, RAP1GAP2, GPR84, FBXO41, GBP4, PHLDB2, F2RL2, GRPEL1, THSD7B, PPP1CC, FABP6, TNS3, LRRC66, SH3RF1, SPMIP6, TRPM6, GFRA3, MINDY2, CTBP2, PNRC1, DNMT3B, EIF2B1, VAX2, FBXO3, PAPSS2, SLC27A5, RETN, NFYA, DISP1, SPTB, CDH26, VANGL1, PDLIM7, ARC, POU3F2, SGO2, FGD4, DNTT, CRTAM, CPD, NXPH4, TRPC5OS, CBX2, ZNF132, NPHS1, TFPI, KCNIP4, PKDREJ, CCRL2, VSIG2, TMSB15A, DEGS2, RASSF8, ATP8A2, RYR1, CPT1C, NAV1, LPAR6, NUDT19, CTTNBP2NL, HIC1, CD274, SLC19A1, C3orf52, PSPH, ANAPC7, SCARB1, NPM2, HEYL, CORO1B, SLA2, CSRNP1, CREM, KCTD19, CHLSN, INSRR, VAV1, GPC3, TPD52, SEMA4A, RUNX2, PGGHG, ZBTB10, CDK13, FGFR3, TNIP3, ASPHD1, ZYX, TERT, SIRPB1, HYLS1, EPAS1, PFKP, HPSE, SLC25A46, FBXO11, LRRC8E, QSER1, PPIF, ADAM19, COBLL1, DCAF7, YAP1, CFAP298, TOR1AIP1, ADAM22, TMCC3, YJEFN3, COL24A1, EFNB2, RWDD2B, BBC3, TAMALIN, USP22, KIF1A, HAGHL, PAG1, SH3RF2, TLR3, HOMER3, TRAF1, UBA7, IL36R, SCAMP1, PEAR1, XAF1, NFU1, WDFY4, SLC9A2, CNTFR, GTPBP10, CD1C, KCNC1, SCD, MUC1, ELAPOR1, GDF10, ZNF503, CD6, DIXDC1, NUP35, CD34, MTURN, ZNF391, TMEM43, INPP5J, NREP, RHOB, CDC20, GIT2, GMCL1, GADD45G, MANEAL, ASS1, CD1A, RASL10A, PDGFB, PTPRCAP, DUSP5, TRIM73, SBSPON, ANGPT1, IFI44, MYO7B, SUCO, EIF2S3, CC2D2A, GYPC, CREB5, MYO15B, ANKRD31, VGF, SNX33, RTN4R, ALDH6A1, BEX1, YIPF7, ATP6V0A4, LGALS13, SPACA4, HERC3, MORF4L1, SLC27A2, PI16, ACE, SASH3, IL24, KLF4, ZEB2, PRKCD, P4HA1, DRC5, ITGA1, PMFBP1, DCPS, RGS3, COL12A1, RASSF4, CCDC184, CEACAM1, PPP2R2D, LAG3, IGLON5, LOC101926994, NFIL3, TMC6, CCND2, TRIM55, COL5A3, MID1IP1, HK2, NEDD9, AK1, KLHDC8B, COLQ, AMOTL1, ITM2A, EFR3B, CD40LG, SAMD8, IFIT2, UPB1, QDPR, XYLB, TNFSF8, ITPRIP, CLU, IFT56, NFE2L2, DPF3, PIWIL2, TNNC2, DPP4, COL9A2, HDC, WNT9A, GATA3, CBX6, ZNF302, SMPD1, STAT1, CTRC, MT1F, MEGF6, OLFML2B, MATN2, ABRAXAS1, MYH15, WNT16, EVA1C, ZNF681, MYO5B, APOE, ARL5B, VAMP8, CALHM2, CXCL10, EAF2, INTS2, HLA-DRB5, CEACAM19, ARHGAP4, CAB39L, ADM, BBS2, ALDH3B2, KDM6B, FRMD6, RAB3D, RAB30, CYP19A1, COQ8A, CRYBB1, EBAG9, TMEM132A, BSN, DMXL1, P2RY12, SLC2A13, CCDC15, NFATC1, TMEM243, PPP2R5B, LGALS9, UBTD1, CCDC62, LYG1, PDLIM4, ZNF670, SEMA3F, FOXD3, BTN3A2, NUP210L, C19orf81, OTUD6B, SPTAN1, EGFL7, PREX1, ANO7, PPM1E, REPIN1, TMEM86A, LRIG1, DPYSL5, HIPK2, TMEFF1, PDP1, CCDC78, JAZF1, TBKBP1
